Paper: PMC4234227
Gene lists read by software from the paper's tables and supplementary files (Rummagene). Names were converted to human gene symbols, whatever the organism studied; row order is not kept.

Column: jdi0005-0649-sd1.docx-0-Gene_symbol
Caption: | Information of 452 significant genes associated with type 1 diabetes mellitus
Genes (259): INS-IGF2, ZBTB12, HLA-F, H2BC15, FUT2, FAP, TRIM27, TSBP1, CD226, AGPAT1, PPP1R18, HMGB1, HLA-DQB1, HLA-DPB1, PLEKHA1, SMAD7, IKZF3, RSPH1, TAP1, TENT5B, WDR46, KCNH7, PSORS1C2, COL11A2, PRSS16, H2AC16, LY6G5B, SULT1A1, UBASH3A, LST1, ESYT1, TRIM10, ZBTB9, H1-5, IGF2, HLA-B, H2BC5, LY6G6F, BCL2L15, H4C5, DXO, MICA, OR2B6, H1-3, NAA25, KRT222, C2CD5, IKZF1, OR10C1, NSL1, ZSCAN26, ZC3H10, TMEM129, SCGN, NUPR1, GABBR1, ZSCAN12, ZBTB22, TRIM40, RBM17, HLA-DMB, NEU1, MPZL3, VPS52, ZFP57, PPT2, BTN3A1, MAMSTR, CLEC16A, C2, H4C13, CUX2, BTN2A1, GP2, SKAP2, MYL2, CRYZL1, H3C12, TMEM170A, H4C7, SPRR2E, POLR1H, ZKSCAN8, ABT1, LY6G5C, BRAP, ATF6B, CEACAM7, ZNF311, RXRB, BCAR1, H1-6, MOG, NOTCH4, BTNL2, BRD2, RASIP1, OR11A1, ERBB3, H1-1, OR2B3, OR2H1, OR5V1, CABP1, HLA-DMA, ATAT1, RSBN1, EGFL8, ASCL2, RNF5, TAP2, H4C6, ZNF322, IFIH1, GNS, LY6G6D, HSPA1B, ZNF165, H3C10, TH, MCCD1, ATXN2, CTLA4, OLFML3, GSDMB, HORMAD2, OR12D3, OR12D2, MUC21, PLBD1, SMARCC2, ZSCAN9, CFB, NCAPD2, SUOX, SLC17A4, TRIM26, HIPK1, BACH2, PRR3, HLA-DQB2, OR14J1, MICB, PRRC2A, DDR1, LHX9, BTN3A3, NELFE, SLC17A3, LY6G6C, BTN3A2, BLTP1, ASCC2, PRRT1, HLA-C, AIF1, C6orf47, MADCAM1, C6orf15, MDC1, ADAD1, OR2J3, TUBB, MSH5, HLA-DRA, BTN1A1, TRIM31, HLA-DQA2, SLC17A1, HLA-DOB, H3C7, STRN4, PSORS1C1, SGF29, H2BC9, ZSCAN31, TAPBPL, ZSCAN16, STAT4, CARMIL1, TAPBP, OR2J2, HLA-DOA, RNF39, IER3, SLC17A2, SLC44A4, DHX16, BAK1, HLA-DPA1, ABHD16A, MTMR3, VARS2, BAG6, ITPR3, IL10, PTPN2, GNL1, DAXX, SKIC2, PTPN11, MAGI3, IL2RA, IKZF4, H2BC17, RAB5B, WHR1, ZPBP2, CTSH, CCHCR1, AGER, EHMT2, DEXI, HECTD4, SFTA2, UBD, PSG1, H2AC15, LSM2, TRIM15, PPP1R10, OR2B8, PBX2, SBK1, POU5F1, CDK2, SYNGAP1, SH2B3, ATF7IP, FYN, ORMDL3, LTA, PHF1, SIRPG, GPSM3, PSMB9, ZKSCAN4, NFKBIL1, ZMAT5, MUCL3, GCA, OR12D1, VWA7, ZZEF1, TNXB, PGBD1, FLOT1, H3C11, BCL2A1, TCF19, ABCF1, KIFC1, PSMB8, RING1, PHTF1, ZNF274, OR2H2, PTPN22, PPP1R11

Column: jdi0005-0649.nxml--Gene_symbol
Caption: mellitus-associated genes with supplemental evidence. Among these 53 genes, 37 were differentially expressed, and **2**  Differential expression analyses for ‘novel’ genes in type 1 diabetes mellitus-related cellsGeneHIPK1OLFML3BAK1PPP1R11BRAPCRYZL1GNSHLA-JIKZF3ORMDL3SULT1A1TMEM129ZZEF1
Genes (43): RING1, PLBD1, BRAP, ITPR3, ZZEF1, PHF1, ZKSCAN8, ORMDL3, OR5V1, TRIM27, HIPK1, MICA, H4C5, FUT2, PPP1R11, PPP1R10, OR2B3, BAK1, NCAPD2, IKZF1, MYL2, ATF7IP, IKZF3, PLEKHA1, SULT1A1, VPS52, IL10, GCA, NSL1, CRYZL1, HMGB1, SBK1, BCAR1, OR2B6, DEXI, STRN4, FYN, TENT5B, SGF29, RASIP1, TMEM129, GNS, OLFML3

Column: jdi0005-0649.nxml--Sample
Genes (17): OR5V1, MYL2, OLFML3, TENT5B, STRN4, ZKSCAN8, PLEKHA1, OR2B6, RASIP1, HMGB1, ITPR3, BCAR1, CRYZL1, FYN, RING1, H4C5, ATF7IP

Column: jdi0005-0649.nxml--S3
Genes (10): BAK1, VPS52, PPP1R11, FYN, TRIM27, NSL1, NCAPD2, PHF1, IL10, PPP1R10

Column: jdi0005-0649.nxml--Unnamed_6
Genes (12): CRYZL1, OLFML3, ZZEF1, ORMDL3, SULT1A1, IKZF3, GNS, HIPK1, TMEM129, PPP1R11, BAK1, BRAP
